Paper: PMC13726735
Gene lists read by software from the paper's tables and supplementary files (Rummagene). Names were converted to human gene symbols, whatever the organism studied; row order is not kept.

Column: v1.xml-Table_2-Gene_Name
Genes (27): MUC3A, MUC2, MUC12, CASP8, MUC20, MUC5AC, TTN, MUC5B, MUC16, AHNAK2, MUC6, PIK3CA, HYDIN, SYNE1, MUC19, HMCN1, MUC15, FAT1, LRP1B, TP53, CDKN2A, HUWE1, MUC4, MUC17, PCLO, NOTCH1, KMT2D
